Paper: PMC7572821
Source: Rummagene, which extracts columns of genes from supplementary tables. Genes are given as human symbols even where the study used another organism, and not in the table's order.

Column: v1.xml-Table_2-mRNA
Genes (6): ACE2, P2RX3, SCN10A, CALCA, MRGPRD, NPPB

Column: v1.xml-Table_3-Human_gene
Genes (24): IFITM2, CD209, IFITM3, IFITM1, CLEC4G, TMPRSS4, ZCRB1, CTSB, CTSL, P2RX3, ANPEP, MRGPRD, TMPRSS11B, TMPRSS11A, DPP4, NPPB, CALCA, TMPRSS2, TOP3B, ACE2, FURIN, BSG, CLEC4M, LY6E
